Gene lists read by software from the paper's tables and supplementary files (Rummagene). Names were converted to human gene symbols, whatever the organism studied; row order is not kept.

Genes (1633): RRP15 SNPH MAP2 SAMD12 TFAP2C C11orf91 ZNF433 MS4A8 FARS2 IL17RA INO80 PRKCG LAMP5 TAF1B TTC12 SAMD14 ITPKA CFAP100 KCNK3 CHRNG BLVRA EXOC2 ASPSCR1 KCNK6 GRIN2D MCC LCN9 TEKT3 BAHCC1 PCK1 CTTNBP2 HCAR1 LTN1 CLK4 FAM222A FHAD1 SLC6A2 HSPA13 YWHAG EVX1 YBX2 TRMT61B ALMS1 SLC68A1 DAB1 BAG2 GRB10 GALR2 ATP10A PAQR4 KIAA1755 SKI NPAS2 PLEK2 SDK1 LANCL2 TSPYL5 TMEM248 GMIP FANCC SYCP2 BASP1 CRISPLD1 TEAD1 RING1 GRAMD2A HECW2 RHOD ALB HTR5A SNED1 CLCA2 SIAE BHLHE23 SLC26A1 WNT3 RAB7A ZFR TECTB DYNC2I1 CHST11 PPP2R2C COX16 OR8U8 KRT86 TNS1 PSD3 SOST MAP6D1 PHLPP1 VSNL1 RHCG HSPA1L TEX261 MPPED1 KLHL17 PPFIBP2 SLCO5A1 PER3 OTOA BHLHE40 MRPS9 PLIN5 ADGRD1 CFHR4 KATNAL2 GALNT8 VN1R4 RFTN1 WASHC4 MICAL2 HLA-DPB1 GPR153 LCK SPRR2F KLF15 PRKAA2 PHACTR1 LMBR1L TENT4A GCFC2 LINGO3 LALBA CHGA GPT FAT3 COL26A1 TRIM68 DNAAF5 MKKS LAMC1 LHX4 LHX8 RIPK4 SLC17A1 GATB BPIFC B4GALNT4 RYR2 GALNT2 HBA1 ZBTB38 EPHA6 SMC5 SHANK3 COX19 ZNF665 LSP1 NR2E1 DCUN1D1 SLC27A1 CFAP53 OR52B2 LHFPL6 A4GNT RNASEH1 C14orf132 TMEM174 CRCT1 HLA-DPA1 ZFPM1 ALKBH3 HOXC12 DPF1 PKNOX2 FGF19 SLC35D1 NFXL1 MTHFD2L RELL1 RNF130 TMEM54 OR2A2 CNTN2 SLC66A3 CACNA1S FSTL4 KCP HOXD11 TMEM126A IRS2 ALK GLI2 ENC1 OXA1L ST3GAL2 SNX19 C1orf159 TARS3 ROCK2 BOK SH3RF3 OLFM1 ZNF75A SYCN PCMTD1 BTBD3 ZNF430 NFIL3 THNSL2 POU2F3 TOLLIP MYL6B ATP13A4 KCNB2 ELP3 SYT7 DUSP5 MAJIN FRMD1 OR6B1 WNT7B TLX1 ZNF154 GJA3 MYO16 FYN TAF13 SSBP2 DRD5 SEMA4B LAMB1 ELFN1 ADGRA2 LGTN SLC11A2 GDF5 IGDCC4 PLD5 METTL24 SCGB2A2 TOP1MT AQP1 SEMA4F RPL18 VWC2 GPR12 ANGPTL6 MRPL28 LPL HSD17B4 HOXA5 PNMA2 HOXA2 SH2B2 GRAMD2B LOXHD1 CYP27C1 DLK1 TMEM132D FOXK2 GRIN2C MDFI ZC3H3 GRHL2 GP1BA BMPER PPP1R12C NAV2 TEX2 NDFIP1 PRORP BCL2L10 ITPR2 CRABP1 KCNG1 TNKS2 HLA-DRB5 EFNA5 RAB5A NDUFA5 FZD10 ADAP1 G2E3 HES2 ESYT3 MTNR1A NEBL TTC22 MAP3K7CL ARHGEF26 HOXD4 ADORA2B KIF3A TMEM132C ERGIC1 UBALD2 MAML1 AP2A2 DPPA5 FLVCR2 PCDHB13 THRAP3 C1orf53 OVCH2 CSMD2 KIAA0513 PCBP1 EGR4 PGAM2 CHODL GIPR KRT31 NOTCH1 GSTP1 PCDHB7 SYT2 WSCD2 ZNF346 BDKRB1 TNN RASL11B CLRN3 PRKCQ MXRA8 FBXW7 PDK2 HYI PPP1R3B SPATS1 DIPK1A POLQ FH BRSK2 TRAPPC9 AQP12B MAML2 SERF2 CLTC ZIC2 ZBTB7A IDE TCERG1L CNTNAP5 ZNF677 C12orf76 MGAT4C RIT1 MDC1 RPH3AL SLC22A11 ADAMTS18 PHLDA2 NEO1 TSNARE1 FGF4 ECHDC3 SLC17A6 C2orf72 LAMA5 BTNL9 TRIM31 ZBTB42 SPICE1 RPGRIP1 MMP21 DNAAF8 S100A10 UTP25 MTFMT REEP4 STC2 DAW1 SPATS2 ETS1 TBX15 HLA-DOA PIP SPIRE2 ALDH1A1 SPTBN4 TMEM145 CACNA1E DIP2C RASA3 MED1 SCRT2 RPL22 TK2 CFB SETD1B ARSG CCDC60 TMEM87A HMHB1 MEFV PRICKLE2 ANKRD44 NDST4 ARC FAM216B ONECUT3 RHBDL1 HOXB1 GRIK4 STK32C SLC22A2 SNAPC1 HACL2 CHRND PRICKLE4 TMTC1 DPP4 KLHL29 LIN7A RPL23 KIFAP3 KRT5 CBX7 PDIA6 VCP CWH43 MYBPC2 OTUB2 DLG5 NYAP1 SERTAD4 CNOT9 TTC19 RALGPS1 ZNF551 NDUFAF6 NOS1 GPATCH8 DENND4B AGBL4 NT5C1A MELTF COL4A2 TBC1D12 RGCC UNCX BNIP3 PLCH2 TLCD2 RARG RND3 NTSR1 C1QL2 SYCP2L KCNJ4 PDCD7 CNPY1 LMX1B ARHGEF15 DYNC1I2 NOL4 MACC1 ALDH1A3 CFAP299 CHD5 SMARCC1 GDF11 TCF7L1 RGMB TRERF1 OBSCN ITGA8 UFL1 GNB2 NACAD CD9 PLK5 ZNF454 DHX58 SNX29 CABCOCO1 ZIC5 CADM4 CRYBB2 CREBRF COMMD10 DEPTOR PTP4A1 LIFR FEV CDH8 CWC22 FOXI2 CBLN2 SHCBP1L VSIG2 RNF169 MCHR1 COX18 TPH2 SNRNP48 PRKCA FAM110C OR1L3 NOL11 TPPP CCDC149 HTR1D LASP1 CYP1B1 C4orf50 TSPEAR ADCY9 HOXA4 ZNF440 NOL4L SPATA3 SLC49A3 EBF2 TMEFF1 BAIAP2L1 PHACTR3 INPP5A ZNF547 BNC1 SGF29 ODAD2 IRX6 UTP11 UNC5A TF SEC14L3 RESP18 VPS37C SNX31 TBPL1 SPATA20 TLCD5 NDUFS4 CCL26 MUC21 MED27 BCL6B U2SURP DNMBP SCN8A DLL1 JAK2 ANKRD33B SLC35A5 PGA3 IQSEC3 PDYN ALCAM TMEM179 NRBP2 GLB1L2 PSMD2 HUS1 SLC43A1 IFT70A TMEM170B COMT ZFR2 NOB1 EFCC1 SECTM1 SPACA1 PTPRQ MAP7 TCIM RPRD2 CUL9 PLCXD3 EN1 BIN3 SV2C PARP4 URAD HLA-DQA2 BAIAP3 RFX1 CHST5 PRDM9 CCDC134 NABP2 AQP11 GABPB2 GLT1D1 NADSYN1 HP1BP3 SCG2 FGF14 UNC119B SMIM14 SETX TGFBI LTF HLX SAXO5 ANO2 SLC8A1 FBXL14 RNF149 GMEB2 FRMD5 IL34 DEGS2 BZW1 POGLUT3 FAM171A2 ADCY8 WDR33 FIBCD1 KCTD8 UQCC4 ZW10 CALCOCO2 LRATD1 CARMIL2 DRD1 SLC5A8 ATR CLPTM1L SPINT3 ARHGEF12 SLC35F1 TAT ELMO1 GRIP2 ALKBH8 BLK MUC5B LARP4B DRGX SLC10A4 CFAP251 SNTG2 SNCAIP ABCA4 GRID2 KHDRBS2 SLC25A52 GTSF1 SLC9D1 IZUMO1R NOTO NTHL1 POLE EHD2 ADAMTS8 YOD1 ACTN2 WIPF3 TMEM268 KLK4 KCNK9 KLK9 LZTS2 GULP1 GRTP1 NECTIN4 PPP1R13B OR2T34 DNAH7 FABP1 MYL2 NTN1 OPCML ADGRA1 SLC6A19 ONECUT1 IGF1R SNX25 GALNT9 CCNI2 ANKRD28 RFX7 TRIM28 SBNO2 B4GALNT1 APC2 SCN7A KCNA6 ADAMTS2 GLP1R SYNGAP1 ZBTB39 SPAG4 HTRA4 WBP1L RAPGEF5 DARS1 KRR1 CPD PARP12 HAPLN4 VANGL1 ARSI RCAN3 SLC8B1 GRHL3 PERM1 XDH KCNK1 MYF6 TM4SF5 ZNF28 COBL PLPPR1 ZNF649 CERS3 GNA15 SKAP2 CACNA1B CELF3 DNAH2 SLC9A3 PRR15 DNA2 ANK1 LVRN DSG3 GAL3ST1 GPR180 MUC12 TVP23A HERPUD2 MRAP2 PAX1 SFMBT2 PPAT NDUFA12 FAM171A1 ATF7IP MACROD1 LTBP1 ROBO1 ADAMTSL5 ADCY5 MAMSTR EXOC3 ASB16 RFX6 ADH4 SDK2 CFI MARCKSL1 OR7G1 RAB3B ARID3A MUC2 SHROOM3 ERN2 HOXB7 VAX2 CERS6 PDE4C RPRM C2CD4B ASCL1 DTX4 USP3 RLF LRRC4B GALNT13 AKR1B10 CRHBP THBS4 SPATA2L AGRN SCGB2B2 LYST TSPAN8 COL20A1 PCGF3 TM9SF3 SLN RHOG MMD PAFAH2 HRK ADRB2 MLLT3 ROR2 UGDH PKDCC RAI1 NUP153 LRCH3 IL17REL TMEM266 ABHD15 ZNF395 GAS7 STARD10 RINL SSB TNNI3 LRRC3B APOM MYOM2 BCL6 ATF1 CARS2 DPEP1 SLC6A1 C1orf174 COL4A1 PRSS55 QTGAL KLHDC7A GPR55 MUC6 PRIMA1 ARAP3 ZC3H12D SPTY2D1 TM6SF2 TLCD3B ZNF367 NPTXR RGMA GLB1L LONRF2 NT5E FAM78B TRPC3 DOC2A DIPK1C PRIM1 SYNDIG1 TACR3 PCSK2 NAV3 GPR26 PCYOX1 TRIM43 MTERF1 PTTG1 CDK2AP1 EXOC3L4 RIPK2 RAB8A KHDRBS3 DEFB123 TRIM44 KCTD1 ARID5A DAPK1 IPO7 XIRP1 PDCD1 DUXA TEKT4 DBX2 MEGF9 DHRS7C RHOB RIMS2 TUBA1A IFRD1 HELB ATP4B STAC2 MAP3K10 ZNF777 PYY FAM163A CCDC27 MC2R ASB18 NWD1 ODAD3 OTOF PKNOX1 AICDA TEAD3 CD274 IGFBP2 IGF2R TIMELESS MLC1 JPH2 NTSR2 SERPINA11 HMX2 CACNA2D4 S100P PRAG1 DDX39A UHRF2 CIMIP1 ADIG CDH5 NKX6-2 ANO10 NPPB RCBTB1 GAL3ST3 RAB3A FAM135B C4orf36 SERTM1 TTF2 IVNS1ABP HPCAL4 NMU CELF5 SELENOV KRT3 UBR1 PLEKHO1 OCA2 IL6 STOX2 KIFC1 ITGA2B BCAT1 SLC38A3 ZNF563 FFAR3 ZNF76 AHCY HDAC4 F2R PCDHB4 RP1L1 GRM4 CELSR2 LOXL2 PKD2L2 PCDHB6 C1QTNF8 UBLCP1 CYRIA GDF15 HEATR3 ZBTB46 XXYLT1 RBM25 TP73 ATP10B ILDR1 MAPRE2 TTLL8 KLF16 KRTAP4-4 FIBIN SDR16C5 CLDN9 CDH4 GABRG3 SCHIP1 MAGEL2 YTHDF2 STX6 VGLL4 SALL3 ISL1 SLC45A4 TMEM196 SOX17 GSG1L ME1 PPFIA2 SLC1A2 SEMA5B MEF2D NEIL3 EBF1 TRAM1L1 EPC1 PANX3 MYADM WNT7A RMND1 GYG1 MAPRE1 TTC9 GRIK3 STAG1 ZNF264 RBFOX3 SORCS3 GPR139 PIK3C3 COL22A1 GPR158 UNC5D ARHGAP29 SHFL CLVS2 GLI3 SPSB4 VAT1L KASH5 CPLX4 KIF12 FREY1 GTF2B IGSF21 IBA57 ZNF586 ASCL4 LYPD5 SRRM3 KLHDC1 SLC6A18 AJM1 SLC22A3 SLC44A2 NKX6-3 TMEM154 FRK FMNL2 GLIPR2 CD177 PLCH1 ZNF282 PTGDR2 ZC3H12A PTGIR ZDHHC1 RDH8 NEUROG1 SORCS2 EXOC6B TEX36 MAGI2 FSD1 CACNA2D3 PRKCZ SHANK1 SLC47A1 SLC6A11 LETM2 CIBAR1 GSC COL21A1 NQO2 ZIC1 CIAO3 ZNF177 SLC6A4 WWOX STMP1 PLXNB2 CYP3A4 AXIN2 UGGT2 JAKMIP3 PITX1 MAST1 RGS7BP NXN PLXDC2 CFAP74 KNDC1 CXCL5 RTCB NDUFS5 ZNF846 AMTN COL8A2 ZNF497 SLC67A2 INPP5B SORD SHANK2 NPB EPN3 PSME3IP1 SELENOT THSD7B LSM14B PATE4 SLC25A10 PDE6D ARHGAP40 HOXC8 FABP2 TFAP4 CENPW KCNT1 TASP1 CABLES1 ZNF287 MYOD1 CAMKV MTHFS MOGAT3 DUSP1 FIGNL2 TM4SF4 POU2AF2 GLP2R ZNF536 DUSP2 NPY5R KRT7 IRX3 SLC30A3 LIMD1 BTBD8 CDC42EP4 CEP97 MPO PTCD3 MYH1 DUSP7 KRT19 ZNF783 GRAMD1B BICDL1 SLC16A12 TROAP CDS1 SLC7A2 CCSAP EBI3 IRX4 CILP2 GJD2 RPL30 MERTK LAMC3 FRMD4A RGS6 RBM20 RNF168 EVL TMEM243 MYH10 FUBP1 CD101 TRIO OR2T27 ZC3H13 GIMAP5 SLC4A9 DTX1 ANKRD26 SYNDIG1L OXER1 RGL1 KRT16 OSBPL6 PRKAG2 ACBD6 PTPRN SDR42E1 FAM20C OPRD1 MMEL1 DAP SCTR PSTPIP2 ATP13A5 SLIT1 CCDC88C ITPRID1 COL9A3 AMPD1 CHRNA6 C14orf180 MKX PATJ SPMIP5 FOXN4 FBRSL1 RIMBP2 NYAP2 DPYS HOXC9 ANO9 CBLN4 EPHX2 MN1 NR1H4 PDZRN4 RNF207 GLB1L3 RALA DECR2 REP15 CNFN H4C6 LRRFIP1 SAMTOR GJB2 FNDC11 SLC2A3 WDR6 KCNMB2 TRAF3IP3 DLX5 ADARB2 CRNN HDC SCGB1D4 KAT6B KIF26B DQX1 TRNT1 AVPR1B SIK3 SMO SEZ6L MAPK8IP1 LRRC14 BFSP1 THSD7A ZNF582 ZNF540 SHISA9 GLS ZKSCAN1 SLC6A5 CAND1 NGFR HOXB4 NMNAT2 HSPA12B PRDM12 ZBTB12 HS3ST3B1 RFX8 GAB4 C1QL4 PLXND1 TSPAN11 ATIC NHLRC4 RSPO1 NHLH2 SPATA31H1 OR3A2 PPP4R3A ATP8A2 MAFA FBXL16 SLC9B2 SDCBP2 GBP1 ZIK1 TLX3 CHRNA4 SERPINH1 PSD2 CPLX1 KCNH8 MRFAP1L1 TBCD DLX3 RIMS4 TMEM52 PAX5 METTL14 USP31 AKAP8L USHBP1 SLC15A4 FAAP20 RASSF3 PIWIL1 MAST3 TMCO6 LHFPL7 CTRB2 FRZB MROH6 PCDHB2 NIPAL3 VSIG10 HCRTR2 CPNE4 ELFN2 NCCRP1 ABHD6 TSBP1 CCN2 MYT1L USH1G PRMT8 AAR2 NALCN PNPLA5 MYH13 SDC4 INSYN1 VWA7 POLRMT PDE6A LMTK1 CDK4 TRIM29 ARHGAP12 AIP TRPM5 IL9 TPGS1 PRDM6 VNN1 GDAP1L1 TOPBP1 CDC42BPB HLA-DQB2 MTSS2 CYP4F8 NKAIN3 PCDHB5 CRB2 CSMD1 SPRED2 SYN3 CYTH3 SLC24A5 NPHP4 CLCN1 EBF3 CCDC85C METAP1D DERA FBXO17 ADAMTS16 GRIN3B HTRA1 NEU3 DOCK1 PTPN14 IGHMBP2 DRD4 MARCHF5 ANKRD11 PELP1 OR7A17 EML5 MESP2 SYT9 HTR1E NFIX UPB1 LRRC34 NOTCH4 AIG1 SYT10 EXOC4 SPMAP1 FAM234B HOXD10 DDAH1 HS6ST1 NODAL TCHHL1 CUL2 ANTXR1 SIM1 MGAT5 TWF1 ABI3BP FAT1 CST8 IFITM5 DNAH11 VPS26C HOMEZ LRRC37B PATE3 TEKTL1 ABRAXAS1 PDS5B TSLP RUNX3 ARHGEF10L CLDN11 HEXIM1 CIBAR2 HECW1 EEFSEC DGCR6 PTPRE SUFU SCGB2A1 PRPF40A NOS3 CRB1 ATP1A3 MON2 OR8K1 TSHZ2 ATOSA CIB4 SIDT2 SPRR1A WNT5A HS3ST2 ARHGEF10 SLITRK5 RDH14 CAMKMT TAFA5 DMRTA2 LRP1B GCNT3 GDF2 GPRIN2 FOXF1 DYNAP MRTFB LILRA1 TRIM63 STK24 GNMT CHST1 NADK NFIC C1orf115 CYGB QSER1 ECEL1 COPS6 GREM2 OR2AG1 DNAH5 HMX3 CDC5L MSRB2 GMNN PRSS12 CCNT1 FBXL7 LPAR2 PHC2 GRM8 CORO2B GPATCH1 CFAP298 LRRC71 IER5 SLITRK3 FAM241B LHFPL3 ZNRF1 TTYH3 OTOS ANXA4 VIPR2 SLC22A4 VANGL2 GON7 SCRT1 LMX1A CHST2 ZDHHC11 THOP1 LMBRD1 FILIP1 ALX4 EZH1 ASPG JAML GUCY1A2 FN3K PSMB2 PTGDR MUCL1 ZNF544 ZNF629 TENM2 NPDC1 PLEKHM3 EPHA10 NSMCE2 ZNF573 KLHL30 LHX1 PSD MGAT3 NAA35 FAM193A UCP1 JPH3 FNDC1 NDUFS7 ESPN UNC13A MYC MICB CACNG8 COL5A2 THBS2 PLK3 MAP2K3 TMC2 FUCA1 ACTL6B SLC6A3 ACP4 CD8A LGI1 MYF5 GJA10 MAGOH KLHL38 PRR30 CYS1 TMEM184A ASCL2 CAMTA1 CCDC186 ILF2 COPS4 DGCR2 CHL1 MARCHF4 PEBP4 TRAPPC12 PCDHB16 WTIP MTUS2 NR4A2 PCDH7 SIX5 REEP6 FAM228A NRSN1 PROK1 LHFPL2 EIF2S2 TAOK2 PITX3 BICRA ERC2 ALLC UBXN10 STX18 ECHS1 TGOLN2 SERGEF SLC4A11 ALOX12B ZBTB9 CYTH4 CRISPLD2 CTSF CHCHD1 BMF BTG2 R3HDM4 GATA4 PRG3 LRP1 TBX21 COL24A1 CUX2 LZTS1 TRAIP HOXC13 TRPV3 TRADD TACSTD2 UNKL SOSTDC1 DEFB121 STK3 ARID5B ADAMTS12 H1-1 CALHM6 MARCHF7 ABCA8 SLC30A8 NBEAL2 OTULINL KIRREL3 PANK3 TNK1 AHDC1 COL7A1 CTCFL MTERF3 H2AC11 CYP2S1 MSX1 TNXB MAEL STXBP4 MB21D2 PRR23A ATP6V1F TET1 ZNF526 CBS SLC25A2 SATB2 HOXB2 USP49 KCNQ3 RIN3 ADCY6 RAD21L1 HCN4 APC CHP2 FEZF2 DOCK5 ADGB OLFML2A SFSWAP CLMB TRAM2 NR1D1 KRT28 PCDHB3 TRIOBP NKAIN1 VAMP5 PRSS16 NPLOC4 WDR37 ADAMTSL3 ADGRB1 SHISA6 UST IFT38 SAMD11 SPZ1 PRRT1 PLCG2 HOXB13 ADAMTS17 HCN1 SUMO3 IL10 GRIN2B DNAH9 FUT9 BPI PXDN PNLDC1 DNAJC11 PLXDC1 TMEM63C HCN2 CBY2 KCNMB4
Column: 12931_2020_1544_MOESM3_ESM.xlsx-DMP_QP_deconv_asthma_NG-UCSC_RefGene_Name
Caption: A comprehensive compilation of results is provided as Additional files 2, **3**  Additional file 3. Results of the differential methylation analyses on the CpG level

Genes (1133): PCOLCE2 SOCS1 EGR4 FUCA1 MAP3K12 FAM228A FGF9 PXK VN1R4 HES1 ABCA1 FSIP1 RBP7 NXN EGFL8 GPR55 RACK1 ERI3 EPHA6 JPH2 UGT3A1 PHACTR3 PRKCQ KCTD1 OLFML2A USP29 KLHDC4 CLIC6 GRID1 TRIM31 GFM1 NRSN1 TTC7B ADCY2 CATSPERQ ACTN2 PRXL2A CPXM2 HEG1 TBC1D12 ASPSCR1 C7 LINGO3 UBE2QL1 ERN1 SORD ZNF578 RBM11 ZNF518A ADAMTS16 FOXK1 C14orf180 TM4SF5 GPR4 OR1L3 STX18 PKNOX2 PERM1 AKAP10 MS4A8 CBLN4 MTMR7 COL4A2 ILDR2 TMEM244 RAB7A SLC6A11 ZBTB17 NABP2 SHANK1 ROBO3 DNAH9 GPRIN1 ZFPM1 ZNF148 C11orf87 GALNT9 SDR16C5 CYTH4 DNAJC11 CD177 MAPRE3 SYNDIG1 SHISA7 AMZ1 CAMTA1 PRMT8 RADIL MROH6 KRT28 HOXD10 SLC22A11 SNX4 NCK1 KBTBD11 TNFRSF1A PSMB2 RLIG1 FBXL7 MTLN AK8 SNX31 TMCO6 GRIP2 FRMD1 MAN1C1 GLIS1 ESPN GRIN2B PLCH2 PRDM2 LGR4 LOXHD1 RASSF3 GLDN PTPN9 DUSP7 TNFRSF11B HDAC4 C1orf159 CCNH CSMD1 DBX1 ACTA1 PBK SNTA1 DRGX GALNS APC JAKMIP3 KRT78 KCNV1 TREH SMAD3 KIF7 FAM50B AVP ELL2 EPC2 SAC3D1 UTP11 TMEM184A FAR1 ATAT1 MYRF ASCL2 AGBL1 HSBP1 ADAM7 AXIN2 SPTY2D1 FAM171A2 LMF1 BARHL1 GON7 HUS1 C1QTNF8 LTN1 C1QTNF12 ZFP42 COMP SOD1 CDH16 DDIT4 TSLIG3A LRRC26 PTGIR RMDN3 SPACA6 TDRD9 GNA15 PIK3C2B NKAIN1 ALKBH3 RPL30 SLC5A5 NR1H4 HOXC9 SDK2 NTAN1 ZNF573 BMP8A CDC42EP4 TSPAN8 NDFIP1 UNC13A SLCO5A1 CPNE5 CNPY1 TRIM61 CENPW SIDT2 SOSTDC1 ST8SIA2 ZNF560 RALGAPB CCM2L KIF26B CPLX1 HMGA2 PANX1 DPPA5 THSD7B AHRR PLEKHA7 MTNR1B PFKFB4 GPR180 SBSPON ACSBG2 HOXC12 ATP6V1C1 MAP7 RASGRF2 WDR24 AIG1 ZNF836 IL34 SPIRE2 EPHA8 KRT71 PPP4R3A R3HDM2 VGLL4 EPHB1 TENM4 CALHM6 ARHGAP40 YTHDC2 KIN NAGLU CPEB1 ATP8B3 FFAR4 TAT MAST1 CHP2 PCBP1 AP2A2 PAH SSB CNFN FBRSL1 MTFMT CCDC57 OVCH2 ACOT7 TTLL11 PRSS16 MSX2 FFAR2 GRIN3A FABP2 ERC2 TNNI3 OGFR SHISA9 USP43 IL11 TMEM243 SLC9A3 IFITM5 NFIX RPL23 NPTX2 SPOCK1 LZTS2 CCDC60 ANKRD28 PTPN21 DMRT1 KLK4 COBL CCNP CFAP77 CRLF1 ATP6V0A2 MYOM3 TNXB ABHD1 CIMIP1 GABBR2 KIF13B LRRC34 NKAIN3 SEMA5B TMEM196 LRRC3B IGFL4 AP5Z1 KSR2 PCDH12 RNF149 DYRK4 ADH4 ILF2 TCF7L1 ZNF718 GSG1L TTF2 FN3K UBLCP1 ZNF35 UNC5B CSNK1G1 CMIP SLC24A3 TCERG1L NTSR1 PPP1R3B PHC2 ZKSCAN1 SLC15A1 CIMIP2C SLC9B2 CRHBP IL17C LHFPL3 SPRR1A LRRC14B SNTG1 GMDS LGTN PTGDR CFD TOP3B SLC9A1 ADAMTSL5 XXYLT1 ZFR2 SLC35A5 TAF7 CDK2AP1 FYN GATA4 H4C16 MAN2B1 FAM120B PITPNA MB21D2 KRABD3 LHX1 EPN3 NADSYN1 COL22A1 GIMAP5 PCDHB13 ELMO1 IL9 PROP1 DTX4 SOST HLA-DQB2 HAND2 SLC4A11 TMEM37 ZNF202 IGIP EBF4 C8orf34 RHBDL1 CA13 HUNK SFRP5 COXFA4L2 GJD4 ADAP1 SDC3 BCL6 H4C6 PCDHB14 FIGN IGDCC4 ARHGEF10 ADGRD1 MSRB2 HOXC4 AMOTL1 METTL14 ARSI C7orf57 DLK1 ANKRD22 DDOST BMP6 RGS7BP KRT31 DRD5 COL9A3 ING5 PCIF1 ATP9A VIM CPLX2 BTNL2 UBALD1 FAM163A ACADL TMPRSS12 A2ML1 CACNG7 FBXW10B RAB37 GDF6 FHIP1A SLN MARCKS MMP17 MSX1 KLHDC7A SMPD3 WSCD2 CHST1 C1orf174 GPT RRM2B SLC15A4 VPS4B UTP23 DLX3 IFITM1 SCGB2A1 HLA-DQB1 FHAD1 ATP4A IL6 PPFIA2 C1orf54 IGFL1 HSD17B4 TP73 HOXA5 GALNT18 BFSP1 IL22RA1 TLX3 ALPI CDH23 KRTAP23-1 HOXD8 KCNG4 PAX1 HCK SEMA5A NDUFA10 OTP TBX2 TROAP ONECUT3 FBXO2 TCHHL1 NAT8 IFRD1 FRMD4A FSTL4 UBXN10 MARCKSL1 SCTR GUCY1A2 CABP7 CKM ELFN2 RYR2 TPH2 ZFAT PLIN5 SLC12A8 MOGAT3 KRT5 GRID2 COX4I2 SCGB1D4 STAC2 LRRC66 KRT12 PRSS22 RASA3 DYNC2I1 VSIG10 RHCG ARHGDIA GARIN3 MPPED1 ERI1 FAM117A GJA3 RFX7 WWOX LMX1B BPIFB4 NALCN CELF3 ETFBKMT FAM135B SPON1 CD1D SEL1L CCNT1 PCP4 C1QL4 MAGEL2 ADGRG7 KCNQ3 EPC1 MYO10 HTR5A DCBLD1 DDAH1 LMOD1 HLA-DRB1 MEGF11 AMN ADGRD2 SBK2 R3HDML TBCD GRHL2 KLK9 SLCO2A1 TACR3 RAI1 FABP7 CD7 HSPA12B MYO1D GJB4 GNG12 OPCML STON1-GTF2A1L GRIK5 IGF2R ASCL4 LELP1 VSNL1 ERGIC1 TSBP1 STC2 BAHCC1 MEF2D HLA-B SGF29 PLEKHH3 FADS6 GAL3ST1 FGF12 HIF1AN COL4A1 CST8 S1PR2 IFT52 WIPF3 SLC9D1 TRPV3 EPOR SIM1 AP3B2 CCSAP SH2B2 XKR6 STX6 USP35 NHLH2 CD81 PCDHB2 AGO1 PCDHB4 OBSCN HOXB2 CREB3L1 PPP1R2B ABCA4 SYCP2 RSPH14 EXTL3 PLD5 NBEAL1 CFI ARL9 COA1 CBLN2 NECAB1 TMEM268 GFPT2 LRPAP1 ADAMTS9 DIRAS3 ZBTB9 ATP8A2 WNT3 FEV EFNA5 DAAM2 ZNF536 NOD2 ENPP1 HS3ST4 CFAP74 SNX25 IHH MUCL1 PCK1 MAMSTR PRR23C REEP6 DIPK1A ZBTB39 UPF1 ADCY9 TEX29 MSI2 MDC1 SLC6A5 SLC17A1 SLBP NDUFA12 ADSS1 TLX1 GRIN2D MYF6 NEFH HPCAL4 PROX1 RHPN2 SHANK2 KCNA3 TMEM132E TECTB WNT7A XIRP1 UGT2B15 CHRNA4 NR4A2 RFTN1 BTG2 JCHAIN ECH1 PATJ LHCGR CLBA1 KATNAL2 FAM162B ENTREP2 CPLX4 POLR2D SH3TC1 CCDC83 KHDRBS3 SRD5A3 TNS1 SLC9A2 C2CD4A NTAQ1 PROK1 TRPM8 PKD2L2 PDE7B DQX1 DRC1 EXOC3L2 ZNF526 MYT1L CLSTN2 NMNAT2 SELENOH ID4 ABHD15 OTOP1 COPRS C6orf47 PCSK2 DHX15 ZFP36L1 LETM2 ORC2 LONRF2 DAB1 RSAD2 FLVCR2 SLC26A1 NID2 EBF2 TM6SF2 IBA57 C1orf94 SLC43A1 SLIT1 BCL9L TRHR EPGN SPATA3 HOXD4 SLC67A2 SNPH ACTN3 CFAP91 CYP26C1 DEAF1 CELF5 FZD5 LPCAT2 DIP2C ZFYVE28 NPHS1 RIMBP2 GRK1 ADAMTS5 ANGPT1 TAOK2 PRR14 SPTBN2 DES PTGDR2 SPICE1 DNER SRRM4 KNDC1 IL17RD CDH5 ANKRD37 TBR1 PAQR4 TWIST2 SHANK3 NOTCH4 GDF5 UTP25 PIWIL1 THRAP3 TRIM21 METRN NPC1 NWD2 SLC22A3 APC2 CCDC33 MMEL1 SHISA6 PARP4 NTM GCC1 FOXF2 UBE4A NKX3-1 TRAPPC12 ISL1 SERINC5 ADAMTS2 KATNIP SYT8 S100A11 PAX7 TBX21 TSNARE1 CPT2 PAX6 CLYBL FMN2 SLC30A3 FMNL2 GREM1 TTYH3 IGSF21 OR5D18 NDUFA5 PAPLN MC3R DNAH17 CFAP53 NUDT3 COL20A1 CALCB SPATA24 CFAP46 RBFOX3 PSMD7 SCG2 RNF144A SULT4A1 KCNK3 ATOH8 CILP2 MICB DNAH5 SLC6A3 AKR7A3 ALKAL2 METTL24 SGCZ GBX2 TMPRSS6 TTC12 SLC25A10 FBXL18 NOC2L FAM110D PRSS12 LHFPL4 ZNF521 C16orf78 C11orf86 DYNAP ZNF17 SULT2B1 DNAJB13 CFAP61 VAX2 BHLHE40 PCBD1 PLEKHG3 MYORG CHST11 BEST2 ATG5 SEZ6L GLB1L ADRA2A BCL2L10 PTPRE EPS8L1 PRSS55 HOXA6 GABRG3 POGLUT3 NUS1 BTBD19 CHSY1 ZNF579 TRIM2 AKAP6 RIMS4 SYT2 C2orf72 LCN10 ALDH2 CNTN2 STK3 TMEM87A BTNL9 HS3ST5 OR4S1 FAM241B SCARA5 RGMB TRPM1 PSTK PRDM12 ZNF783 PTGIS HRK PLPPR1 FAM24A ELFN1 BRSK2 POLQ BBS5 ADGRA1 MPHOSPH6 ARC KLHL29 MUC6 TMEM132C GALNT2 CABP5 LMBR1L SYNJ2 RNF168 VPS39 STK32C ONECUT1 CERS3 TEKT4 TENM2 FANCC ALKBH8 STOX2 CDO1 GJB2 TRAM1L1 FRK QSER1 SPSB4 OTOA DSCAM PRKCZ TOMM20L AFG2A C1orf53 ZNF75A EHD4 CCL26 PARP16 SLC39A8 NOTO BRDT TF ZNF541 ANO10 TLN2 SLC5A1 NOTUM TLE1 MARCHF1 ESRRB SLC6A18 RSPO3 TTC9B DOC2B ANXA4 CCDC88C NSMCE2 CCDC150 EFHB IGSF9B PSMD6 ZNF232 ETS1 TMEM179 KCNQ1 TEX36 CFAP251 ABHD6 LIAT1 SEC14L3 LVRN EPS8L2 ADARB2 HAPLN4 COL21A1 FNDC1 ARID3C ACP4 LHX8 CDC42BPB BCL3 ADRA1D TINCR SP6 ZNRF1 MYOM2 SNCAIP HIVEP2 SLC12A7 SEC24D ITGBL1 ATP10A REDIC1 SHCBP1L ZC3H12D SCAP ETF1 EMILIN2 OR6C3 SLC68A1 C4orf17 TMEM278 ALKAL1 KCNT1 AGBL4 SDK1 PRKCG DHRS7C CRX GPR158 CA9 HCRTR2 GRIK4 COL23A1 RMND1 PAX5 NCCRP1 OSR1 ROPN1 SYT7 SH3RF3 DLGAP4 KRT32 SPIDR MTHFD1L CELF1 CR1L MYL2 GRM3 PGAM2 TASP1 FUT4 CYP2S1 CYP27C1 LEMD2 GMEB2 CACNG8 DACT2 CRTAC1 GLP1R FOXN4 MYOD1 YOD1 BNC1 MAGI2 ZDHHC22 MAP1B GGN LRP1 PRIMA1 SMIM14 RNF207 SUFU RPRM ACOT2 KCNB2 PAFAH2 IL17RA DLG5 ROBO1 CHD5 JAML ZBTB12 ERCC4 NTSR2 ZNF454 ADAMTS18 DENND3 ARHGAP45 GRM8 HID1 SPACA1 COL5A3 SIX2 GPR26 PLCD4 SLC6A1 SORCS2 RASL11B DEPTOR FAM124A UCN3 MAP2 PPFIBP2 HECW1 BMP7 EBF3 SRSF7 TRAIP DRAXIN SEPHS1 TENT4A UGT8 ELOVL2 TMEM266 ARHGEF12 WDFY2 HSD17B2 UNC5A LAP3 FZD10 TTC9 CLDN11 KLHL21 PNMA2 BCAT1 UNC5D ALK LAPTM5 BAIAP2L1 OXCT1 DNAH2 NTMT2 CFAP100 LCN6 SMYD4 PRKCA PALM3 PAX9 PCDHB3 LPIN1 SPMIP3 ZBTB38 OCA2 RAB43 AHDC1 CD160 CNOT12 THSD4 PIP4K2A ADGRB1 S100A14 GALNT8 PARVA FAM216B CHRND XDH GREM2 NHLRC1 SPTBN4 BBOX1 GABRD SLC17A6 GLI3 ATF1 VWA5B1 SRP19 PGLYRP2 PIK3CD ZNF76 ZNF470 ZACN SLC6A19 CCNA2 WDR27 MYF5 RAPGEF5 SLC8A2 GTF3A TAFA5 ROR2 RPL11 MARCHF5 PLCXD3 DNAAF3 JAZF1 OTUB2 TAMALIN ROCK2 LOXL2 CHST5 GLB1L3 MUSTN1 FABP1 CSMD2 MRPL58 SNX29 WDFY3 SDC4 SLC16A12
Column: 12931_2020_1544_MOESM3_ESM.xlsx-DMP_QP_deconv_COPD_NG-UCSC_RefGene_Name
Caption: A comprehensive compilation of results is provided as Additional files 2, **3**  Additional file 3. Results of the differential methylation analyses on the CpG level

Genes (72): IGSF6 TREM1 SPIRE2 NFE2 VSIR FLOT1 AGO2 CHST15 ADGRG3 AMPD2 CHD3 BHLHE40 BCL6 ICAM3 MAN2A2 ADTRP TAMALIN REC8 TFDP1 FFAR2 ACVRL1 P2RY2 APOC1 SCARF1 CDA CD93 JARID2 NDRG1 SLC45A4 NUPR1 RUNX3 CYFIP2 GHRL AOC3 LPCAT1 DEFA4 CABLES1 KCNN4 PTPN7 GPD1 INPP5A VPS37B DCSTAMP PFKFB3 S100P ITPRIP FABP4 CCR7 MAFF SMIM3 PSTPIP1 CSGALNACT1 THBS1 SERPING1 TRAF1 FRMD4B AMPD3 PRKCB SYNPO ASPRV1 PGLYRP1 DENND3 C2 FFAR4 CEBPE CD300E LY86 IL1R1 LSAMP TESC G0S2 CBFA2T3
Column: 12931_2020_1544_MOESM9_ESM.xlsx-mixed_cells_COPD-GeneName
Caption: results is provided as Additional files 2, 3, 4, 5, 6, 7, 8 and **9**  Additional file 9. Differentially expressed genes that were found to correspond to differentially methylated genomic regions

Genes (23): BCL9L ZAP70 CD27 KIFC3 PDE4DIP KCNMA1 BCL11B TPM4 PGF HAGHL SBNO2 BIRC7 CCL5 SPSB3 HM13 KAZN NHERF2 EXOSC4 SPATA13 ABR SPOCK2 CD8A RARG
Column: 12931_2020_1544_MOESM9_ESM.xlsx-QP_deconv_asthma_AM-GeneName
Caption: results is provided as Additional files 2, 3, 4, 5, 6, 7, 8 and **9**  Additional file 9. Differentially expressed genes that were found to correspond to differentially methylated genomic regions

Genes (12): COPS9 COL11A2 FAAP20 CIMAP1D SNAPC1 PLCH2 GJB2 TSPYL5 ESYT3 H2BC15 AGO3 SH3RF3
Column: 12931_2020_1544_MOESM9_ESM.xlsx-QP_deconv_asthma_NG-GeneName
Caption: results is provided as Additional files 2, 3, 4, 5, 6, 7, 8 and **9**  Additional file 9. Differentially expressed genes that were found to correspond to differentially methylated genomic regions

Genes (39): UBE2D4 HLA-DOA ATG4C CD47 HSPBP1 SNX4 DES ZBTB9 STAC3 HFE RRP9 GIPC1 SSB C1orf174 CDC42BPB AGPAT2 COPS9 PAOX CKS1B SAC3D1 FAM89A FAM241B GEMIN6 LDLRAP1 RAD51D C1orf141 NAGLU YAE1 TSLIG3A MAP3K13 CLK1 SLC12A7 C2 ADAM15 TP53I13 CD81 DYRK4 ESYT1 MYORG
Column: 12931_2020_1544_MOESM9_ESM.xlsx-QP_deconv_COPD_NG-GeneName
Caption: results is provided as Additional files 2, 3, 4, 5, 6, 7, 8 and **9**  Additional file 9. Differentially expressed genes that were found to correspond to differentially methylated genomic regions

Genes (70): MSMB PSCA ARAP3 TMEM71 TFF3 ADGRG1 DEFA3 RAB44 TIAM2 SEMA7A DACH1 LGALS12 H2AC7 CLEC4G SLC25A37 VSTM1 CCR3 CEBPE CD24 ASB2 CCL17 IL1R2 ASPRV1 CD69 CHST15 FFAR3 PRR7 CLC VEGFA HP TPSAB1 ZBTB16 RIPOR2 SERPINB3 OLIG1 CXCR1 P2RY14 IL18R1 IFI44L PIGR ZNF395 GGT5 IL5RA AGR2 WFDC2 TPST1 RGL4 B3GNT8 ICAM3 SLPI TNFSF14 NFE2 BTNL8 THBS1 CACNG6 MMP25 H2AC21 BPIFB1 H2AC19 TKTL1 CSGALNACT1 ADAM8 IL33R ANGPTL4 SHISAL2A HPR IL1R1 RAMP1 MXD1 IL3RA
Column: 12931_2020_1544_MOESM2_ESM.xlsx-limma_asthma_no_RIN_correction-GeneName
Caption: A comprehensive compilation of results is provided as Additional files **2**  Additional file 2. Results of the differential expression analyses

Genes (67): H2AC21 P2RY14 ZBTB16 BPIFB1 GGT5 THBS1 AGR2 CACNG6 PIGR WFDC2 ADAM8 TIAM2 SLC25A37 H2AC7 IL5RA OLIG1 IL33R DEFA3 SEMA7A RGL4 H2AC19 ASPRV1 CCL17 TPSAB1 CHST15 TKTL1 TMEM71 CCR3 MSMB MMP25 HPR DACH1 CD69 TFF3 IL18R1 NFE2 CD24 CLEC4G SERPINB3 IFI44L B3GNT8 FFAR3 ASB2 CXCR1 RIPOR2 VSTM1 CLC ADGRG1 ANGPTL4 TNFSF14 TPST1 RAB44 LGALS12 PRR7 IL1R1 ICAM3 ZNF395 CEBPE BTNL8 SHISAL2A RAMP1 IL1R2 IL3RA SLPI HP PSCA ARAP3
Column: 12931_2020_1544_MOESM2_ESM.xlsx-limma_asthma_RIN_corr_by_filt-GeneName
Caption: A comprehensive compilation of results is provided as Additional files **2**  Additional file 2. Results of the differential expression analyses

Genes (86): PRR7 ICAM3 CXCR2 ARAP3 HPR ADGRG1 ZBTB16 CD24 LGALS12 TNFSF14 TPSAB1 CLEC4G ASPRV1 CCL17 MXD1 TREML2 H2AC19 FFAR2 S100P CXCR1 B3GNT8 PSCA RIPOR2 VEGFA GFI1B P2RY14 RHOH H1-2 BMP6 SLC25A37 MSMB IL33R FFAR3 NFE2 ADGRG3 IL18R1 IL5RA TMEM71 TPSD1 ASB2 GGT5 IL1R1 ADORA2A FHL3 RAB44 AGR2 H2AC21 CCR3 VSTM1 CMTM2 TFF3 KRT23 WFDC2 CHST15 TKTL1 IL1R2 MMP25 PROK2 ADAM8 PI3 CLC CPA3 BTNL8 H2AC7 TGM3 LRG1 SHISAL2A SLPI RGL4 CACNG6 TIAM2 SERPINB3 IL3RA BPIFB1 SEMA7A DACH1 ANGPTL4 RAMP1 CEBPE OLIG1 DEFA3 CD69 TPST1 HP PIGR CCL26
Column: 12931_2020_1544_MOESM2_ESM.xlsx-limma_asthma_RIN_corr_lin_reg-GeneName
Caption: A comprehensive compilation of results is provided as Additional files **2**  Additional file 2. Results of the differential expression analyses

Genes (761): FGD4 ZDHHC8 CCNJL CA4 TPSD1 JARID2 IFITM1 FOXQ1 TMEM121B PLA2G15 DENND2B ACO1 CCR3 TNFAIP6 KCNN4 STEAP4 LIPN TRAPPC3L ARL11 BASP1 KCNJ2 OLIG1 CSGALNACT1 LIMK2 NOTCH3 ALPL KATNBL1 TNFAIP3 PDE1B ZNF165 ZC3H12A SNAI1 ATRAID LY86 CHST15 ZNF365 SPIRE2 BEX1 IQCN CCL2 TNFSF15 CYP4F8 PTGS2 IL2RA VDR IL10 LSMEM1 CYSTM1 TNFSF13 SPRY1 JPH4 TRH DNAJB5 SOWAHD FAM89A SLC37A3 LIF EPAS1 SH3KBP1 ZNF710 CHST2 RGPD6 GNG4 C11orf96 KCNJ15 P2RY8 PHF20L1 TAGAP CD93 S100A12 PDE2A TANK CSGALNACT2 CREB5 ZEB1 CCL17 ERV3-1 MARCKS CHD3 ATG2A RESF1 GK CCNL1 SLC22A4 PCOLCE2 IL1RAP VSIG8 CFAP92 KCNAB1 STK26 REM2 HPSE PPP1R3B DUSP4 ADGRG3 EPOP TKTL1 IPMK C16orf54 SLCO4A1 PADI2 MIF4GD CPNE5 GPR183 LMTK1 CLEC5A DYRK1A TLR7 LRRC70 NCR3LG1 APOC1 SIRPB1 MECR ECH1 ZFP57 TNFRSF10C PRR7 GPD1 PTPRO SPINK1 EBLN2 MXD1 CD300E WTAP BCL6 LMNB1 GCNT1 CCDC71L NRG1 EMP2 CABLES1 MSANTD3-TMEFF1 GCH1 IRF9 TFRC HOXB6 KANK1 NFKBIZ ICAM1 BACH1 AGO3 SLC47A1 IDO1 VCAN SPHK1 RMDN3 RAMP1 CHI3L1 IL3RA SHROOM3 LAD1 PROK2 LY6E OAS1 CHST7 HCAR1 AR FPR2 CEBPA ZNF395 PPP1R15A ALDH2 MAFF KLHL29 SELL ASGR2 RBKS ITGAX IGFBP2 PDLIM1 HCAR2 TMEM88 DUSP6 DEFA3 AGTPBP1 LDHB PGGHG HTRA1 ORM2 RFLNB PPIC LAMB3 MMP9 ECE1 HDC IER3 GOT1L1 NAB1 SMOX VPS37B VWA1 AGO2 LDLR EVI2A NSMAF ASB2 AOC3 NABP1 SOD2 TLR2 MGST3 GALNT14 TMCC3 CST7 AGER CDC42EP2 KREMEN1 GNG11 BHLHE40 KDM6B IRAG1 TECPR2 KRTAP3-3 MYBPH ANGPTL4 NBPF10 CSRNP1 PHLDA3 P2RY2 DDX3Y TFF3 H2AC17 FARP1 PPIF RUNX3 AGRP PI3 ZNF493 PRKCB CASS4 ABTB1 DNASE1L3 PRSS21 SSH2 PPP1R18 MYBPC3 SLC7A11 IFI44L FAM120C ATP2C2 MMP25 HADH SIGLEC1 ITGA7 KDM7A CLK1 AREG FBXL13 SCARF1 GNAI3 RMND5A DNAH17 SATB1 MAN2A2 TRIM14 MTSS1 EBI3 GCHFR CIRSR SKIL ALAD ACKR3 PELI1 CYTH4 C2 ADA RYBP OSM TPST1 IGSF6 ETS2 IRAK3 ELAPOR1 ATP8B4 PHACTR1 C16orf95 HIF1A TMEM178B BOD1L1 C1QA ZSWIM4 CMTM2 IL18RAP GPR132 SDE2 PACSIN2 TNFRSF9 STAB1 FCN1 PRUNE2 SULF2 LRG1 IL33R NBPF8 IL1R1 EGFL7 MMP7 ADGRE2 CEBPE KRAS BRAF SLC1A7 CEMIP MMP12 SPP1 NFE2 HES4 PER1 IGF1R VNN2 CEACAM1 DCTD GGTLC2 SERPINB2 BTN2A1 FGF13 CRLF2 DENND3 SOBP PLAAT1 CC2D2A MGAT3 APOBEC3B APOC2 C1orf162 SYNPO IFRD1 MARCKSL1 EPB41L4A ADAM8 ITGB5 NEDD9 ADTRP PID1 TFDP1 NADK SRRM2 ATP2A3 PMAIP1 ST8SIA4 MEFV GGT5 SLC2A14 HIC1 PHOSPHO1 ADAM19 UPB1 RIPOR2 PAK1 QDPR PTGIR LGALS3BP C17orf107 H2AC19 TMEM154 TMEM45B CTSC LSAMP ATP2B1 SEMG1 SMAD1 CAVIN1 GPR84 ALAS1 USP15 CXorf65 APOBEC3A H2AC21 LCP2 USP18 ZC3H12C ARHGEF28 SAMSN1 ATP13A3 HP MGAM GBP3 TAMALIN PLEKHG2 ITPRIP ICOS CREBRF PLIN2 DNASE2 PHC2 TPSAB1 INSIG1 BBC3 PSTPIP1 PRAG1 TRPM2 ZNF738 PLXNC1 LRRK2 G0S2 PPBP USP10 RALGDS ENPP3 ACACB CFLAR ADISSP ARG1 QKI COL18A1 DTNBP1 DBN1 BSCL2 INPP5A TRAF3IP3 CDA PRDM8 MLPH KRT23 NLRP3 GLDN RAB44 ERN1 BAGE S1PR3 PLEKHB1 ADGRG1 FIG4 HS3ST3B1 PDE4B ZNF445 FFAR2 ARAP3 MYB MDH1B SIPA1L1 FOLR1 LAT2 ZFC3H1 PDE7A PXN SLC38A2 TRIB1 CHSY1 GNG7 MYO1A CYP4F3 ADM TCEA3 HLA-DRB3 APP ZNF292 KLF17 EPHX1 NBEAL2 CLEC10A CPE SPAG9 BCAR3 CEACAM21 ECHDC2 PTGER2 ADORA2A FFAR3 SHISAL2A MNMIP1 G6PC3 TIMP1 SMCHD1 PNRC1 LGALS2 MATK CD55 DLC1 PPIAL4G TGM3 CXCR4 LAMP3 ITGB3 RBP4 CEACAM3 ANXA3 MMP10 CCL1 SLC22A5 CHRNA10 ATP1B1 SPARC FCAR SLC2A3 RGL4 DPYSL3 HECW2 IRAK2 MAK DRC1 CXCR1 PLIN4 CHD1 SLITRK4 MUCL1 PDLIM7 RASSF5 TUBA4A GLT1D1 UBALD2 CYTIP H2AC7 CSRP2 PELI2 TXNRD1 EDN1 CTSF RHOH CSF3R TET2 GHRL RLF S100P MSL1 AMIGO2 CDKN2D SEC14L1 LAMB1 PRKAG2 INHBB SERPINB9 RGL2 LIMA1 DDX17 MCTP2 WDFY3 IL18R1 SYNJ2 C8B SETD7 TESC BMP6 CSF2RB CSF1 MX2 SLC7A5 AKR1B1 GGTLC1 DAPK2 CYP1B1 CDCA7L VGF SPACA6 PDPN DTX4 CAMP SLPI TEX14 SLC25A37 SLC44A1 GPA33 RGS2 IFITM2 TREML2 ATP8B3 CES1 RSRP1 DDIT3 PLAAT3 MMD RPL36A-HNRNPH2 QPCT RCCD1 SFN PKDCC PFKFB3 R3HDM4 NIPAL4 PCED1B YPEL3 CYP4F2 MCTP1 ODF2L MET ICAM3 ROCK1 BTNL8 LILRA3 CLCN4 TRAPPC6A EPS15 DGAT2 METTL21A PIM2 IVNS1ABP FAM3B GSG1 TCP11L2 SDC1 CXCL1 NUPR1 PLK3 SLCO2B1 ANO5 AMPD3 ELF1 CKAP4 H2AC6 PNPLA7 HES2 NECAP1 SLAMF1 TRERF1 REPS2 ATG16L2 B3GNT5 ZNF589 FOSL2 B3GNT8 VEGFA DDX3X CCL7 FRMD4B THEM6 SERPING1 CLEC4D OSBPL8 TNFRSF8 ORM1 SH2D3A FAM209A RUNX2 MDK ITLN1 HPGDS CD81 LPCAT1 C9orf72 ARHGEF40 ALG9 INSL3 PILRB STAT4 P2RY14 FNIP1 RASSF2 CNN2 PGLYRP1 ISG20 IRF1 UNC5B TSC22D3 CXCL8 PTP4A3 ZNF267 CHDH SLC19A3 FAH GFRA2 TBC1D3B TSEN2 GGTA1 SLC45A4 ADGRB1 KLHDC8B LAMA1 CBFA2T3 CYP2U1 TMEM229B KMT2E LTF ADGRE3 IL1R2 CFAP45 ANTXR2 NEFH RNF19B TMEM71 NANOS3 HPR PRDM1 PLAU PREX1 HDDC2 GEM PSEN1 ANOS1 CXCR2 BACE1 SLC16A10 WIPF1 BIRC3 KCNK5 NFIA ASPH P2RY6 MXRA7 MPP1 CFAP58 IL1RN SLAMF7 FIGNL2 NAMPT FECH ZFP36L1 SLC25A51 NTNG2 TLK2 SIGLEC10 EMB RAB37 CEACAM4 MAMLD1 MMP1 HCAR3 THBS1 DDIAS PLIN5 KLF2 CRYAB YWHAZ PNPLA3 PPARG TIAM2 SIDT2 LGALS9 IL6R EWSR1 TNFRSF1B TPD52L1 TRAF1 REC8 ZC3H11A BCAR1 SEMA4C DEFA4 TNIP1 CPA3 EGR3 TNFSF14 ACVRL1 DYSF PUM2 RIMBP3 TACSTD2 PTPN7 FFAR4 JMJD1C STMN1 EID3 PNPLA8 ASPRV1 SMG1 HSPB1 SYNE2 MINDY1 DOCK5 VSTM1 SELENOP DDIT4 CFP TLN1 FABP4 HSPA6 ARL5B HAS1 H2AC8 MBOAT7 PICALM CCR7
Column: 12931_2020_1544_MOESM2_ESM.xlsx-limma_COPD_no_RIN_correction-GeneName
Caption: A comprehensive compilation of results is provided as Additional files **2**  Additional file 2. Results of the differential expression analyses

Paper: PMC7574293 (part 2 of 3)
